Paper: PMC12870239
Source: Rummagene, which extracts columns of genes from supplementary tables. Genes are given as human symbols even where the study used another organism, and not in the table's order.

Column: 40001_2025_3709_MOESM4_ESM.xlsx-Sheet1-Metagene
Genes (768): LDB3, BCL2, BIRC5, SIRPA, IL18BP, DPYD, LTC4S, FERMT3, FZR1, HAPLN3, ASGR2, DDX55, IL17A, CEBPA, SIGLEC5, CPA3, TNFRSF10C, NCR2, GFPT2, CD3G, STAP1, AHCYL2, FUCA1, CAVIN2, GZMM, CFP, FCRL3, MAGED1, INPP5F, TYRO3, NPL, FADD, S100A9, PTGER2, FKBP4, LIPA, IL23A, CTSD, MNDA, XPO6, IGF1, HOXA1, TSLP, KLRF1, GRB2, ADA2, CDH3, KNTC1, NFATC2IP, RGS16, GNAI1, IRAG2, SFXN3, PKD2L2, DAPP1, ENPP1, TEX264, GMPR, CXCR2, UPP1, CREB3L4, C3AR1, PDCD1, IVNS1ABP, FCER1A, AIM2, ALCAM, FPR2, CD151, FRMD4A, IFT80, CR2, ARHGAP15, PNPLA6, P2RY14, ZCCHC2, ATIC, PLA2G4A, BCL2L1, MLST8, CRTC2, TREML1, MOCOS, CTPS1, KLRG1, TPK1, CD8A, TNFAIP2, VCAM1, SPCS3, MFAP3L, DAZAP2, AMPD2, SRA1, SH2D6, IL1RN, CD40, SEC14L1, NAA16, GREM2, CCL21, DAB1, DYNLL1, LCK, CD63, KIR2DL1, TOGARAM2, LCORL, CSF1, DCAF12, CD52, CAPG, CLEC7A, ADCY9, PRSS23, P2RX5, CAMTA1, IDH3A, SOX5, HVCN1, CALD1, MS4A2, CFLAR, CHST15, CDC5L, CHRM3, FLT3LG, SIT1, ARHGAP10, CSRP2, SLAMF9, COX7A2L, TNFRSF17, FABP5, GASK1B, F13A1, FSTL1, YBX2, EMP1, RAET1E, NOTCH3, AHCYL1, CXCR6, CD33, RNF128, PSAP, CSNK2A2, ITGAL, SLC6A4, CNR2, PDE4B, ITGB2, MARCO, OFD1, FOSL1, HIVEP2, CD53, ITIH2, KRT86, ZEB2, PKM, CCNA2, FCGR3A, HDC, BCL6, CD72, SLC25A37, PTGDR2, IL17RA, ENTPD5, BRIP1, ABAT, CXCR1, SORL1, IL17C, ATM, DGKH, CD27, GIPR, AKNA, TACSTD2, MYL6B, PNOC, CCL5, CA2, SNURF, KIRREL3, AHNAK, GZMA, GZMH, MS4A6A, ALDH1A2, STAB1, KIR2DL2, ALDH3A2, FCRL4, PARVG, WNT5B, FCRL6, SH3KBP1, PRC1, NKG7, FTL, GATA2, NEFL, CLEC17A, FCGR2B, CREB1, CPM, ADAM28, DLEU7, DEPDC5, DUSP14, RETNLB, SAMSN1, CD3D, AHSA1, FOXP3, PORCN, KIR2DL3, CD22, EIF3M, MS4A1, ADAM8, BACH2, IGF2, IL12A, EZH2, CCL23, IFI16, EIF1, RUBCN, ITGAM, SELL, CD109, CD180, RUNX2, TNFRSF1A, TNFSF14, FUT5, PHLDA1, NFKBIA, BCL11B, KDM4C, ANKRD22, C1orf162, SLC7A7, CNPY3, THUMPD2, RTKN2, PDGFRL, ARHGAP25, KLHL21, PDCD6, PRDX1, CLTB, CRYBB1, ABHD3, ILDR1, NCAM1, BST1, HLA-DMB, RPS24, RAB1A, CMKLR1, USP9Y, MSRB1, SELE, KRT23, GPR183, LILRA5, DRC2, CTSG, CASP5, RPS9, STAT5B, CD7, ACAP1, PSAT1, NIBAN3, CXCR4, IL26, HLA-DQA1, ZAP70, LAMP3, CD1D, CFHR3, HRH1, SMCO4, CCR9, CLEC10A, CCL14, DAXX, KIR3DL2, CEACAM3, SIGLEC14, AQP3, LAIR2, FCRL2, CRTC3, RAE1, TCL1A, MRC1, CYLD, CENPF, B3GALNT1, KLRC1, BTNL8, LGMN, ICAM3, GDE1, FCER1G, ALDH9A1, FES, NR4A3, ZCRB1, MMP12, HLA-DPB1, CEACAM8, LIME1, RETREG1, UPK3A, CD70, FCRL5, ITGB1, ACTG1, RNASE3, CCL20, SAV1, ANXA5, DUSP6, NCF1, WIPF1, RARA, SDCBP, SKAP1, ADRM1, CSE1L, CASP3, CLEC1A, ADGRE3, SPIB, CCNB1, BASP1, DAPK1, SLC15A3, CSTB, KIR3DL1, SMAD4, FCN1, ATP5MG, CSF2RA, IRF1, SIK1, CLECL1, MBP, KIR2DS2, C1orf54, RCSD1, DARS1, P2RY10, CCNA1, CTBS, FBXO30, LSP1, NCR1, VIM, CAPZA1, PDE6C, MPL, ARL1, FFAR2, CNPY4, DYRK2, PDPN, COL5A3, C5orf15, IL5RA, CD69, SERTAD2, ATP6V1B2, TFEC, TNFRSF11A, EXOC6, PTGES2, RBMS3, CCL4, RPL37A, STEAP4, MMD, MGAM, SCG2, CD96, CCDC88A, FPR1, CXCL1, TOX4, AICDA, HSPB6, TNIP2, F11R, ETS1, BTN3A2, CD101, FCGR2A, TIPIN, CD207, TXNIP, MAPK7, UBASH3A, KIF11, CYTH1, ALOX15, CARD8, HK3, TRIB2, CCL1, RPS7, ITGA2B, MMP25, LRP1, LAMP2, CLEC5A, CASQ1, CCL3L3, LRRC42, HIGD1A, BST2, DAB2, DAPK2, IL17F, ATP5F1A, PDCD1LG2, TREM1, FCGR2C, IL21R, TLR9, CD4, BTN2A2, FN1, KIR2DS5, AXL, TMPRSS3, FRAT2, GPSM3, CCT6B, CSTA, EMP3, PTGIR, TLR8, FCRL1, GRIN1, SIGLEC6, CDKN3, PTRH2, FCGR1A, GPRC5C, ADAMTS3, PELO, APOL3, CDHR1, BBS12, SIGLEC7, EVI5, CD200, CREB5, CDC7, CD38, SIRPG, ABCD1, TRAF3IP2, CD47, TNFRSF6B, GEMIN6, PILRA, CD14, VNN2, CD300LF, KIR2DS4, ASB2, GSTA4, GPR65, FCGR3B, LST1, GNLY, CSF3R, B3GALT2, CCL18, IL10RB, UBA52, EXO1, NUCB2, AKR7A3, KLF5, STX4, RAB27B, KRT80, HSD11B1, HLA-DOB, C1QB, CTSZ, CETN3, STAC, FST, HLA-DPA1, CDC25C, CCR2, GUSB, HAVCR1, CTSS, RNF125, TIGIT, RYR1, HSPA6, ABCB1, UBD, CCR7, CCL26, CSF1R, SYNM, GLUD1, CLCN5, ELMO2, MYC, C1GALT1C1, EGR3, CDA, ACADM, IL3RA, CDK5R1, DHFR, RRP12, PSMC4, EIF4A1, ST8SIA4, GLIPR1, CD48, CMA1, UQCRB, PTGS1, CD84, OSBPL1A, ICAM2, DUSP2, HEY1, KLHL7, FUT4, ACP5, ADGRE1, FGF2, DDX17, FASLG, AQP9, CD160, RNF141, ITGB4, GATM, AMT, GM2A, SPP1, CD2, RDX, PDIA4, GBP3, RAB38, CBX6, COL23A1, IL2RB, DOC2B, RNASE2, MAK, TRAT1, HTR2B, INKA2, PROK2, TAL1, DBNL, PGGHG, MMP15, CYBB, EXOSC9, GZMK, ISM2, TBX21, ITGA4, HLA-DQA2, CD300E, CLIC2, GPT2, FOSB, MPZL1, HDAC9, CFL1, DACH1, TRAF1, ASGR1, FCRLA, TMED2, FGF7, AKT3, ABCA1, SETD7, OGT, NME8, IGFBP5, BIRC3, CYP27A1, DNAJC12, METTL21A, HAL, PIK3IP1, MICB, SELP, CDH2, LMNB1, CYRIA, CD300LB, PQBP1, GPR25, ANK1, NCOA4, PTGS2, DLC1, COL4A4, GABARAP, CDK5, IL4R, BMI1, MAN1B1, MICA, IL17RC, GLS2, MDH1, BZW2, CD19, NOS2, ABTB1, ITK, SLA, TIMM13, NDUFB9, BLK, DPP4, FURIN, C2CD4B, NTRK1, NRP2, MICAL3, LRRC32, THBD, CCL3L1, CNR1, TAGAP, DOCK9, ITGA9, CSF2, ULBP1, B3GAT1, LGALS1, SIGLEC10, C2CD4A, CD79B, SIGLEC1, VNN1, FYN, LTK, ACTR3, GPR18, LAMC1, ENG, ERBB3, ESCO2, HLA-E, FCAR, SLC18A2, CYP27B1, HDGFL2, L1CAM, COL4A1, F12, PLAU, ENC1, HSPA4, NOL11, SP100, CCL13, KANK2, CD59, C1QC, SIGLEC8, ATP5F1B, GPX1, TMBIM6, CLEC9A, GNG7, LILRB5, CHST12, REPS1, XRCC6, HELLS, GPR137B, IL34, IFITM2, NUF2, APOBEC3A, CD37, ST3GAL6, GAB3, ATP10D, ADAMTS12, TREML4, PLEK, FGF18, KIR2DS1, CD3E, DLL4, MINPP1, CRTAM, SLC35B3, IKZF1, RALB, IL32, AIF1, GSS, IGSF6, HUNK, S100A4, CLIC3, TREM2, RRAGD, METRNL, CD55, CD36, MC5R, GATA3, SIGLEC9, CLEC4C, NRP1, C5AR2, CD86, LONRF3, TRADD, S100A12, CD209, IARS1, CD83, FZD2, CD302, ELMOD3, FABP1, ADAM12, CD6, CD68, HS3ST1, PHRF1, ACTN4, S100A8, MARCKSL1, RHOA, CCR5, HNMT, CLEC4A, ATP6V1A, RGS1, GPR27, HS2ST1, STAT5A, IL17RE

Column: 40001_2025_3709_MOESM5_ESM.xlsx-Markes-gene
Genes (2064): PSMB6, GNG11, DMXL2, HSH2D, APEX1, ARHGEF1, C11orf24, ARHGAP6, PHACTR1, SCARB2, DYNLRB1, MAP2K2, DDAH2, SRPRB, CLPTM1L, SENP6, C9orf78, ST6GALNAC4, CACYBP, ACTN1, MBP, NPC2, PABPC1, TMEM258, RPS5, RAN, JUNB, TOMM22, EIF2S2, ARF6, PTMA, NASP, RPS4Y1, VCP, RPS26, BIN1, AKAP19, COPS6, LEPROTL1, SRSF2, PPM1G, DNAJC15, TUBB4B, ZBTB7A, ZNF106, IL13RA1, LPXN, ARF5, LTB, GZMH, YBX1, DNAJB9, STRBP, STT3B, EAF2, BBLN, IRF4, PRPF38B, SIGIRR, ROCK1, SRRM2, NDUFA12, PPIA, IL32, HLA-DRA, MDH1, ADIPOR1, FCRL6, PSMC3, SSB, SEC11C, TXN, PIK3R1, FKBP1A, EIF3J, HNRNPAB, NBPF10, ITM2C, FKBP8, MPC1, TMEM219, SELENBP1, R3HDM4, PTPN6, NDUFB5, SEPTIN1, UBL7, TSEN54, PTGDS, PGAM1, PRDX3, SLC11A1, PRMT1, TMEM40, ATP5PD, RPS25, PHYKPL, ABI3, HLA-DQA1, ACAP2, UNC119, LRRC26, EIF5, CCT5, SPN, PCBP2, PSME2, ITGAL, BTK, DCPS, TMEM176B, TLK1, CLEC7A, ARPC4, TGFBI, RNF130, CPVL, ITGB1, LUC7L3, PSMA6, ODC1, TNFRSF13B, VCAN, ATP5MJ, BAX, SMPD3, ATG16L2, UBE2E2, SPCS2, PRSS23, PSMB2, RNF11, ITGA4, SRSF9, EIF4A3, GGH, TM9SF2, RNF5, HIGD2A, HMOX2, GP1BA, DEK, ALAS2, PAK2, PEBP1, H2AJ, MRPL51, RHOF, CLEC4A, RAB8A, SNRNP25, RGS18, HCK, GAS6, TAGAP, RBBP4, SLC44A2, TMOD3, SEC14L1, TPM2, DIP2A, MRPL40, CCDC50, UXT, C1orf21, RPL36A, CISD2, RAP1A, BIN2, RAB7A, NUTF2, EFHD2, TIMM8B, MATK, BRI3, FNDC3B, CCND2, H2BC11, NOSIP, DERL1, PSMA3, ITM2A, BTG1, PSENEN, KIAA0040, TMEM91, SCAF11, CCDC88C, PRDX5, DMTN, KLF3, ATP6V1F, STT3A, AKAP9, HBM, COX4I1, SNAP23, RAD23A, GSPT1, CD3E, TESC, TXNL1, LGALS2, NAAA, EIF4G2, GMPPA, SIGLEC10, JUN, FDPS, EIF4A2, CDV3, MT-ATP6, GTF2A2, RPN2, SMCO4, MT-ATP8, ATP6V1G1, LAMP5, PRDX1, ETHE1, SASH3, MRPL20, RPLP1, MRPL3, USO1, CSF2RA, TMEM59, FPR1, UBB, PGD, UFD1, KIF5B, EDF1, RPS19BP1, MRPS16, NUCLEOLIN, GDI2, RNASEH2B, IER5, KRT10, AKR1B1, EIF1AX, TSPO, HLA-F, BPGM, IL2RG, PSME1, NDUFB1, SYK, LILRA1, SEPTIN7, TUBA1B, DNAJC8, AOAH, HSPA9, YWHAH, CD180, KRTCAP2, CD22, TMEM208, ITGB2, EWSR1, CTSB, RPS23, OPTN, RAB24, C12orf75, MAPKAPK2, PRXL2A, RPS21, RHOC, CD7, HNRNPA2B1, SELL, FCER1A, RSU1, ALOX5AP, CARD11, GNLY, AUP1, RPL9, CLEC1B, NAIP, PSIP1, BLK, HIGD1A, DAD1, POMP, NUDT22, C19orf53, GRN, FEZ2, ATP13A2, EIF1B, TMED2, SLC4A1, NAP1L4, SRSF7, RPL3, MAN1A2, ARHGAP25, PRDX6, SAT1, NANS, H3-3B, MMADHC, ATP2B1, NUCB2, NCOR1, EIF2AK4, ID3, RAB27B, CDKN1A, GGNBP2, CTSA, AFF3, UBE2L6, EVI2B, SELENOT, MPP1, ALOX5, PPP1CC, LMAN2, LITAF, SERBP1, FCGR2A, CANX, SNX29, HSPA1A, TYMS, ZNF593, SKAP1, GBP5, FTL, CHCHD2, IFI27L1, UBA5, RAB37, CAVIN2, RTN1, TXK, HACD4, HMGA1, ANXA6, DOCK2, PRKCB, A1BG, SMAP2, NR3C1, EIF1AY, RPL37, SRM, DNAJC1, ADRM1, PPP1R12A, RANBP1, ARPC1B, DENND10, MATR3, MTHFD2, TIMP1, CPNE3, ITGA2B, RBL2, MTDH, H2AZ2, PYHIN1, CKLF, RPLP2, CD37, RPS29, MPHOSPH8, LNPEP, CCS, MBNL1, BID, TPR, FBXL5, SMIM26, SH3KBP1, CCNDBP1, CCT3, SEC11A, ZEB2, PYCARD, SYNE2, MYD88, CD8B, IGFBP7, ITCH, DAB2, MT-CO2, TCL1A, UQCRH, SULF2, SARAF, SYF2, GZMB, TSC22D3, CLNS1A, OS9, RPS3A, AHCY, KMT2E, ARGLU1, PSMA5, MYO1F, CMTM3, NCOA4, RPN1, LRP1, CCL5, TOP1, MS4A6A, ZNF600, ATG3, RASGRP2, SLC25A6, PDIA4, OAS1, SP140, MGAT1, TAF10, MRPS33, CXCR3, VDAC3, VSIR, NDUFB4, NDUFS7, SEC61B, RPL7, DNAJA1, LEPROT, RPS27L, RAB29, COX7A2L, RGS19, EIF3I, GSTO1, VIM, OPN3, RPL31, EIF3L, NDUFA1, NSD3, NAMPT, SDF2L1, CALHM6, MAX, DUT, PRCP, TRAM1, TMEM123, HSPD1, TUT4, COX5A, LILRA3, SEC13, RTRAF, TMEM256, TUBA8, SRPK2, SP110, SINHCAF, GLIPR1, NDUFS8, MESD, RILPL2, EPC1, ABCB9, TGFBR3, PSMB3, SRSF5, JAK1, ARL6IP1, PILRA, LAT, NT5C, STK17B, RPL15, CMIP, ARHGDIA, HLA-DPA1, SF3B6, HNRNPF, UQCRFS1, UBC, LAMTOR1, MORF4L2, GUK1, FUS, MGAT2, PRKACB, SPI1, NACA, MLF2, TMPO, MT2A, B4GALT3, B2M, SPATS2, SLFN5, RPS18, TAGLN2, SLC25A39, FECH, SOD1, RPS11, ZRANB2, PSMB10, RPS28, REEP5, SLC1A5, IQGAP1, NHERF1, ISCA1, RPL38, DUSP1, COX5B, ATM, THBS1, ITGB3, XRCC6, EEF2, EDEM1, ATP6V1B2, RBM17, SFPQ, F13A1, CPPED1, MRPL54, PTPRS, NDUFB3, EIF3E, LIME1, LYN, ESAM, PPT1, RPS12, BZW1, CLEC4C, TBCA, ZC3H15, PDXK, CYFIP2, GTF3A, PA2G4, TSPAN14, ZYX, WSB1, SND1, TSLIG1, YBX3, LY86, IFITM2, ATRAID, GLRX5, HERPUD1, PAIP1, PLEKHF1, CCNI, TNRC6B, CD27, HVCN1, SLC25A37, RPS4X, SEMA4A, SF3B2, TUBB, BCAP31, ANO6, RBP7, ATP5PF, MDH2, FGFBP2, GNG5, CITED2, RORA, ERGIC3, SIL1, COX6C, CARD16, BTF3, CYTIP, SELPLG, HERC2, HSD17B10, SWAP70, PARK7, PNISR, CNBP, HINT2, PSMC5, FCER2, BASP1, MRPS34, DDX39A, HNRNPA1, TMSB10, FIS1, KLRG1, POU2AF1, CCDC85B, SFT2D2, ARPC5, SLC35F3, ANAPC16, MRPL57, H1-4, TOMM7, PDAP1, APLP2, CFP, PRAM1, RBM3, UBE2D2, ANP32E, DYNLL1, EIF1, IFITM3, PALM2AKAP2, HNRNPU, MYADM, IMP4, PPP1R2, LST1, TNFAIP8, SH3BGRL, MYL12B, SELENOH, NDUFS3, RPL35, UBL5, SQSTM1, FYB1, TBX21, LAIR1, STK4, TRIM58, SURF4, CD320, ZNF385A, H3C10, HLA-DPB1, CDC42SE1, SCAMP2, FTSJ1, GNB1, FAU, TAX1BP3, AKR1A1, CD1D, CYC1, CCT6A, SNRPF, TMED3, MSN, DDT, CD300E, RBBP6, IL17RA, LCK, EIF3D, FCGRT, PSMD14, CORO1B, UBE2G1, APRT, MZT2A, EPB41, COTL1, CYB5R3, GNG7, MS4A7, SLC25A5, ATF4, GLO1, VEGFB, FABP5, H1-10, IRF8, NDUFB10, CD55, NAP1L1, HSP90AB1, TMED5, CAST, EEF1B2, TMBIM1, RPL27A, CCNL1, SLC35B1, SH2D1B, RNF167, UBE2L3, JTB, SLC25A3, CIAO2B, MT-ND4L, GLIPR2, SORL1, KLRC1, TBXAS1, RXRA, ARHGAP17, GMPPB, EHBP1L1, CDC37, PARVB, ECH1, POLD4, TMEM106C, LSM2, ADI1, FOXP1, PTCRA, RPL5, AGTRAP, RWDD1, LYSMD2, AP1S2, NUDT5, SNRPC, LILRB1, RPL36AL, HNRNPK, ANKRD11, ATP5MC2, FBL, AKAP13, RPS9, DAZAP2, ATP5F1D, CLN8, PSMA4, CLTA, FKBP11, CYRIB, EIF5B, ATP5F1E, ERICH1, H2BC12, CD74, TNFSF13B, NME1-NME2, BUD23, RPL39, TPM4, ETFA, SDF4, FLT3, TRAPPC5, CD19, METTL9, TPST2, S100A12, TGOLN2, NDUFV1, USP48, MORF4L1, IFNAR2, FCHSD2, ATP5MF, UTRN, SH3BGRL2, CDYL, RNASEK, SLC25A4, EMC3, DECR1, OGT, FGL2, BCL2A1, CLEC2B, SAMD3, TXNL4A, ANXA2, BOLA3, RPL12, TNFRSF17, BUB3, NDUFC2, ETS1, GNG2, BRD2, WDR1, CDC42, CD2, TERF2IP, CKAP4, TSC22D1, LYST, RPL23A, SNRPB, MEI1, SSR4, NRGN, H2AZ1, DOCK8, SCN9A, PTTG1, BANK1, YWHAQ, TSPAN3, SLIRP, AP2S1, CHMP4B, UCP2, CYCS, IFI16, DDX24, MACF1, HBQ1, DNAJC7, CLIC3, FCRLA, ICAM3, HMGN1, SPCS3, TCF25, EIF4G1, COX17, ELOVL5, CARD19, MT-ND5, CD79A, LAMTOR5, IDH2, PXN, STOM, PCM1, ARHGAP30, SCT, BRK1, TSTD1, MYCBP2, COXFA4, SP100, CSF1R, ELOC, CD96, CCR2, OAZ1, DDX5, PRELID1, CD47, IER2, NOTCH2, GIMAP1, BTN3A2, IGFLR1, CD79B, GRSF1, GSTP1, ACTR2, MYL12A, TBC1D10C, HMGB2, CEBPB, GCA, ROMO1, C19orf38, AGPAT1, EIF3F, IRF7, FKBP2, DAPP1, BLVRB, LDHA, MT-CO3, CA1, PKIG, CST3, RIOK3, MKRN1, WASF2, FCER1G, ISOC2, NPC1, KIF2A, RPS27, PTPRCAP, CCNC, RAC2, CIITA, NCOA3, LTBP1, RNASE6, BCL2L1, PFDN5, CIB2, ACTB, MFF, BTLA, TOMM20, ADD3, UGCG, CLEC12A, BST2, IL10RA, STMN1, HMGN3, COBLL1, SF1, NIN, NDUFA6, AURKAIP1, IL4R, TBCB, RPL10, ZBTB38, SNRPD2, SON, NOL7, NT5C3A, ZNG1E, GIMAP7, RPL28, MRPL41, PSMB8, ANXA1, SELENOS, C1orf162, HLA-B, ADK, STOML2, PSMD11, CCDC167, S100A11, LRRC25, NDUFB7, FCN1, SEPTIN9, ERN1, C11orf58, PRKCH, EIF4B, TLN1, CSNK2B, MAP3K2, FBXO7, IGSF6, DERL3, RPL18A, CEP78, GORASP2, CMTM5, GSN, PDLIM1, SYTL1, CLEC10A, ARL6IP4, IQGAP2, PLPP5, H1-2, LGALS3, GPX1, PREB, SEL1L3, ATRX, KLF2, MFSD1, PSMC2, ARHGAP9, TENT5C, NDUFS6, PLBD1, OXA1L, CISD3, GABARAPL2, KLRD1, SRSF3, HADHA, PAK1, MIMS2, CD38, PGLS, APOBEC3G, TMEM154, LILRA5, NDUFB9, GAS2L1, VOPP1, RUBCNL, PTP4A2, CD72, PPP1R18, YWHAZ, BLVRA, RPL7A, NDUFA13, SPINT2, CD44, LGALS1, STK38, GSTK1, RPL29, TMED10, NCF2, MT-ND3, TMEM158, TPP1, CYBB, COX7C, SSR3, SIT1, KCTD12, ERGIC2, TIMM13, MMP24OS, YWHAE, AKR1C3, NUCKS1, ZNF706, ACTN4, S1PR1, SERPINA1, MT-ND1, ENDOD1, CD63, MXI1, SKAP2, CDC42EP3, RCSD1, GP9, ATP5MK, DOK2, SPOCK2, EDEM2, NOPCHAP1, RPL4, CTSD, TMEM50A, MT-ND6, AP3S1, TXNDC11, RGS2, MEF2C, CPNE5, CAT, ATP5PB, IFI30, RNF149, ST14, MEAF6, ANP32B, SPIB, LAMTOR2, WDR74, UBE2J1, LSM5, PLAAT4, ADRB2, CX3CR1, GCSH, PTGDR, BAG1, LGMN, NSA2, MARCKSL1, SERF2, NUCB1, CD9, CD53, DPP7, MYH9, TLE5, H4C3, DPM3, TCF7, MRPL52, NFKBIA, COPS9, MAN2B1, HK3, BIRC3, NCR1, MRPL36, PSMA7, NDUFAB1, MARCKS, SKP1, BCL11A, SCAND1, IRF1, CD82, RPL17, U2AF1, GHITM, CD36, SVIP, SNX10, SDCBP, SSR1, MZB1, HCST, ICAM2, CYB561A3, NPM1, MIF4GD, CAPZA2, NDFIP1, SRRM1, ISG20, MYO1E, HDGF, MACROH2A1, NRDC, ACAA1, ITM2B, PTBP3, SLC40A1, SNX2, NDUFA3, PAXX, HSBP1, RPS16, ACADVL, MGST2, WBP2, MNDA, RABGAP1L, DDX18, CLPP, DNAJB11, HBA1, NDUFS5, XRCC5, RPS8, TUBA1C, ENHO, CCDC186, NAA38, CHST12, ATOX1, TCEA1, RAB5IF, MLEC, HSP90AA1, MZT2B, UFC1, VMP1, SUB1, CCDC88A, GNPTAB, STK10, UVRAG, SEC63, DNAJC3, SLC2A6, HNRNPR, FGD2, M6PR, RPA3, LTAP1, EIF3M, SF3B5, RPS10, TMEM109, LILRB2, CASP3, BTG2, TCIRG1, GOLGB1, UBA52, EIF4A1, RPL37A, RNF181, UBE2E3, COPE, FCRL5, CD1C, GIMAP4, CALM1, HINT1, PTMS, APMAP, MRPS6, IFNGR2, ERLEC1, CDA, THEMIS2, PIK3AP1, ATP6V0E1, HSPE1, HBA2, HEBP2, C1QA, RNPS1, YWHAB, SAMHD1, GTF3C6, C1QBP, WASHC3, RPL13, KDELR2, ARF4, CRTAP, PDCD5, PSMD2, RPL19, FOS, PDIA6, HDDC2, PTGER2, LIMS1, FUNDC2, SNX9, PMVK, HLA-DQB1, PTRHD1, TPD52, XCL2, IKZF1, ABRACL, PRR13, RPSA, SECTM1, UQCRB, CFLAR, CNIH4, TIMM17A, PIK3IP1, SET, RPL41, RBM8A, TMX1, EOMES, IL3RA, CCDC69, PRKAR2B, CD40, LCP1, DNASE1L3, PDCD4, JPT1, TNFAIP2, ST13, SNRPG, CTSC, FHL1, CD14, GAPT, FCRL1, PLD4, CAP1, HNRNPD, MTSS1, LBH, PPBP, CLTC, VPS29, TAOK3, P4HB, PDIA3, UFM1, RPL26, MYBL1, ZFP36L1, SUMO2, PLAUR, AKNA, CALU, SLC3A2, TNFSF10, MRPS21, TYROBP, WDR83OS, ARPC5L, IGLL5, GAPDH, TRMT112, MYL6, STRADB, LSM6, RSL1D1, GNAI2, MT-CYB, RAP1B, OSTF1, CST7, CCL4, RPS13, ACTR3, CD300A, GRK2, SLAMF7, HES4, SCAMP3, UBXN4, MRPL22, MYO1G, TRAF3IP3, PGRMC1, C19orf33, RPL24, TMEM147, GPATCH11, MYLK, TRAF4, CD59, ALDH2, IGF2R, RPL21, MICOS10, RPL35A, MYL9, GOLGA4, PSMD6, SNN, RAB4A, RASA3, SIDT2, DEF6, PSMC4, EIF3H, PTPRE, GRINA, CD93, STARD3NL, FERMT3, EEF1A1, ZAP70, WARS1, RPL10A, ALDOA, STX7, FAM110A, CD247, SLC38A5, PLEKHO1, GABARAP, SELENOK, STK17A, LAMTOR4, EMB, PRDX4, PRKCSH, GPX4, FYN, SLC38A1, ZNRD2, PTPRC, HLA-DRB5, APP, MYDGF, CCR7, NUP214, RPL22, LILRA2, HLA-C, TRAPPC1, ETV6, HMOX1, EMC4, BLOC1S1, EID1, PCBP1, RPL22L1, ASGR1, NDUFA2, ZBP1, PRDM1, MPEG1, PAPOLA, HLA-DOB, PLP2, MAP1LC3B, PSMB9, MRPS18B, PRMT2, KDM5A, TAX1BP1, RASAL3, HNRNPL, LMAN1, EEF1G, CIRBP, HSPA8, TMSB4X, CAPN2, RASSF1, RALGPS2, ARL5A, VDAC1, MCM5, SH3BP5, SRP54, FXYD5, LGALS9, OCIAD1, PSMD8, COPG1, WIPF1, PTPN18, SEPTIN6, CAPNS1, DDX21, NICOL1, PIM2, MCTS1, PHB1, RPL36, ADAM28, LSP1, S100A4, MMD, NAPA, RBPJ, S1PR5, PSAP, POLR3GL, RPL13A, IL16, ATP6V0C, NDUFAF3, FCGR3A, MOB1A, TXNDC5, LY6E, NOP58, PLEKHF2, PFN1, SRPRA, PTGES3, PCED1B, HLA-DRB1, TOR3A, HNRNPA0, COX6A1, PARP1, HNRNPC, ACP1, TPM1, PLAAT3, MIF, COMMD6, SEL1L, HLA-DMA, RBM25, SFT2D1, COPZ1, CSK, SAP18, EPRS1, ENY2, GNAS, PLEK, MBD4, FLT3LG, OFD1, TMBIM6, TNFRSF21, CLU, CASP1, IMP3, FCMR, ZFAND5, RHOH, SLC15A4, NIBAN3, CD160, CCDC107, KLRB1, LSM7, TSPAN13, RPL27, S100A8, YIF1A, UBE2S, NCR3, KHDRBS1, BANF1, DCK, MTPN, TRABD, MAP1A, UQCR10, SEPTIN5, CAPG, VPS36, NHP2, IRAK3, CELF2, SPCS1, RPS24, TPM3, DIAPH1, DNAJC4, TMCO1, SMCHD1, IFITM1, SHISA5, MCUB, TMEM179B, BLNK, CYTH1, POLE4, CCT8, RRM2, SEC61A1, TAP1, ADISSP, CD68, ARPC3, LRRK2, DENND2D, WAS, ADGRG1, ADA2, SIVA1, MS4A1, NDUFB2, GYPC, SNCA, TMEM230, TXNDC15, RBX1, TUBA4A, LPGAT1, EPHB1, CRELD2, CMPK1, CD99, HSP90B1, ARRB2, TMA7, SHMT2, ATP5F1C, CD3D, RRBP1, CIAO2A, CXCR4, CCND3, TIMM17B, PTGS1, CHD9, SSR2, RAB32, RAB31, SYVN1, ILF2, PKN1, EZR, CRIP1, SYNGR2, SNX6, PPP1R15A, CSTA, MAPKAPK3, PFDN2, HBB, TECR, CNPY3, F11R, SUSD1, SPON2, CALM2, CAPZB, ACO2, H3-3A, RPS3, CAPZA1, STXBP2, MGLL, VPS28, MRPS24, RHOA, HAX1, PLA2G12A, SRP14, RSRP1, TPI1, SRSF11, EIF3A, SEC62, CAMK4, S100A10, SMC6, CD52, SERPINF1, ZFP36L2, RPL8, FAM107B, GPR65, CD81, COX6B1, RAB11A, VPREB3, LAP3, RPL6, KDELR1, SNRPE, AARS1, CORO1A, ARLN, FMNL1, PPDPF, SNU13, NFATC2, TRIR, SRP72, TUFM, GCC2, RNF125, ARL6IP5, SUPT4H1, HM13, CALM3, NCF1, IRF2BP2, MRPL23, LRPAP1, VAMP5, ZNG1B, RNF13, RAB11FIP1, LYAR, CDK2AP2, RBIS, ENO1, CTSW, FAM174C, CSDE1, CFD, DUSP6, CUTA, PSMB1, CMTM6, LY6G6F, ERH, RPS6KA4, PHPT1, RPS14, GPBAR1, GIMAP5, PIM1, PHGDH, CBFA2T3, HYOU1, TAF1D, LILRB4, AIF1, SAR1B, P2RY14, MIEN1, ADD1, OST4, B4GALT1, TMEM243, C12orf57, SF3B1, ERP29, BACH2, CSF3R, LSM3, GZMA, SMARCB1, FDX1, GNB2, RGS10, ERCC1, DSTN, SSBP1, DBI, TES, H2AC6, CD2AP, LYZ, CCT4, SH3BGRL3, UBE2I, NUDT4, ATP5MC3, GPAA1, RACK1, RHOG, ABHD17A, ARL4C, ARHGEF3, ADGRE2, EIF2S3, MAL, ARHGDIB, RPS2, NDUFV2, SCIMP, SSH2, VDAC2, SUN2, RPL34, COPB2, NOP53, JAML, SLC7A7, PF4, IDH3A, HSPA13, SPARC, UQCRC1, SOD2, PPA1, RPL32, OSBPL8, GLRX, RPS7, SNX3, MPG, SEC61G, ID2, PPP1CA, IL18, ATP2B4, GLUL, CTSS, CAMK1, EIF3K, N4BP2L2, HLA-E, RNH1, RUNX2, FLNA, TNFRSF1B, STAT4, LILRA4, ATP6V0D1, NDUFB6, SH3BP2, PRRC2C, RPS15, BEX3, CDKN1C, KTN1, RPL18, ZFAT, CTSZ, TMED9, COMMD1, RPL23, MDFIC, NDUFC1, LCP2, SEC31A, YIF1B, CD226, AKIRIN2, SELENOW, VASP, ARF1, CD151, RNASET2, HMGN2, KLF6, PPM1K, MT-CO1, AQP3, SERP1, CNN2, VAMP8, TGFBR2, AHR, LRRC59, RPS20, PKM, ATP5PO, GLCCI1, PLAC8, GPSM3, RPS19, ARAP1, LRRFIP1, MEGF9, NEDD8, SMC4, ATP1B3, GTF2I, HNRNPA3, SERPINB1, RTN3, S100A6, MYBL2, OSTC, RPS27A, JCHAIN, TALDO1, MANF, TC2N, PNRC1, REL, HOPX, HNRNPM, UQCC2, MRPS7, ITGB7, TXNDC17, TOMM5, SNRPD3, EMP3, PAIP2, RPL30, VPS35, EIF5A, PRF1, PSMD7, MCL1, LAT2, USP15, HNRNPDL, ANP32A, THRAP3, ALG3, ATP5F1B, UNC93B1, HLA-DMB, ATG101, MAP2K3, GUCY1B1, AHSP, RNF213, CFL1, SMIM14, PF4V1, C5AR1, CDK2AP1, GMFG, DBNL, RER1, ANXA5, ABCC3, SYTL3, KLRF1, HCLS1, TAF9, UBXN1, RPLP0, CSTB, HBD, CD48, GRAP2, SLC38A2, TREML1, RPS6, ACAA2, DHRS7, TAF7, DERL2, PET100, ELL2, GPR183, SMDT1, ILK, H1-3, LEF1, CD86, ARHGAP15, MRPS15, VPS13C, COX7B, POLR2L, PSMB7, ARHGAP18, GNL3, DRAP1, CXCL16, EIF3G, RBM39, EVL, ORAI2, ERP44, PPP2R5C, NKG7, AHNAK, CD164, DDOST, MPIG6B, NFKBIZ, RDH11, ISCU, EEF1D, MAT2B, TTC38, HLA-A, CEBPD, COX8A, APOBEC3C, CMC1, UQCRQ, GZMM, ZCCHC7, ZFP36, LTA4H, RAB1B, MT-ND4, MTURN, ANXA11, PARP8, LMBRD1, HMGB1, TACC1, NINJ1, EIF2AK1, ATP5IF1, FAXDC2, CNDP2, YPEL3, APPL1, QRSL1, NENF, TFDP2, OGFRL1, DAP, ACAP1, RALY, CDKN2D, DNPH1, PARVG, LDHB, HDLBP, TUBA1A, ATP5MG, CYTH4, NDUFB11, CD4, BSG, KLF4, GRB2, RABAC1, LMNA, CD302, RPS15A, UAP1, SH2D2A, RGCC, TCF7L2, CCT2, TRIM22, BNIP3L, CALR, RHOB, IL2RB, LAPTM4A, RNASEH2C, ACRBP, ANKRD12, NGLY1, ATP5MC1, PPP1R14B, SRGN, ASAH1, RESF1, TYMP, APH1A, RPL14, IL7R, TTC3, PSMB5, RAC1, APBB1IP, ATP5ME, DPYD, LIMD2, PRPF40A, SCP2, VCL, INSIG1, CA2, HSPA5, CIB1, FGR, REXO2, TUBB1, UBE2V1, ARFGAP3, PPP3CC, RAB10, JMJD1C, MAFB, CHID1, PTPRA, CHCHD10, MIS18BP1, TKT, SYPL1, DDIT4, TMEM14B, UBE2N, ARPC2, CAPN1, DDX17, TAPBP, ATP6V0B, GMPR, PPP4C, TBC1D8, DUSP5, CTDSP1, TXNIP, SYNE1, PNN, PPIB, LAPTM5, COMT, RBM38, AAK1, PGK1, CTSH, CLIC1, PAG1, POU2F2, ANAPC5, TGFB1, ELOB, COX7A2, FUT7, CYBA, HP1BP3, PABPC4, SYNRG, SOX4, XBP1, ARHGAP24, ACTG1, ALG5, CUX1, DCAF12, MAPK1, S100A9, AP2M1, RIPOR2, CCT7, YPEL5, PRDX2, TMEM14C, ADA, ARMCX3, PEA15, ATP5F1A, RUNX3, CHPF, GADD45GIP1, CXXC5, SLC16A3, PHB2, TPT1, RPL11, SNRPD1, FTH1, TCF4, RTN4, NAGK, RNF10, PTPN4, RUFY1, CD3G, MT-ND2, STMP1, CD33, BCL7A, ANAPC11, TIMCC, EMC7, GPI, NOP10, MCUR1
